Paper: PMC4237056
Gene lists read by software from the paper's tables and supplementary files (Rummagene). Names were converted to human gene symbols, whatever the organism studied; row order is not kept.

Column: Table1.PDF-0-Unnamed_0
Caption: our review, 88% of core genes fell within the 2–3 rating categories, while only **1**  Click here for additional data file
Genes (31): CASK, AGTR2, CDH9, ADNP, ACSL4, BDNF, AVPR1A, BRAF, BTD, ALDH5A1, AP1S2, ARX, CDH10, CACNA1F, CADM1, BCL2, AHI1, ARID1B, ARHGEF6, ATP13A4, C4B, ATRX, ALDH7A1, CDKL5, AUTS2, CACNA1E, CACNA1H, ADSL, CACNA1C, ASMT, AFF2

Column: Table1.PDF-1-CHD7
Caption: our review, 88% of core genes fell within the 2–3 rating categories, while only **1**  Click here for additional data file
Genes (36): FOXP2, FBXO33, CHRNB2, FGFR2, CNTN4, FMR1, GABRB3, GABRA4, FEZF2, CYFIP1, FOXP1, DISC1, DRD3, DHCR7, DYRK1A, CHRNA4, CHD8, FHIT, DMD, DRD4, COMT, DMPK, CREBBP, FGD1, DNAH5, DCX, EIF4E, GABRA5, FTSJ1, FOXG1, DBH, EHMT1, CNTNAP2, EN2, GABRB1, FEZF1

Column: Table1.PDF-2-GAD1
Caption: our review, 88% of core genes fell within the 2–3 rating categories, while only **1**  Click here for additional data file
Genes (34): ITGB3, HLA-DRB1, LAMP2, LRFN5, BLTP2, GRPR, HOXA1, LRP1, KCND2, L1CAM, KDM5C, IQSEC2, KCNMA1, L2HGDH, GUCY2D, GRIA3, MACROD2, IGF2, IMMP2L, MAOA, GATM, GRIK2, GSTM1, HRAS, KRAS, GSE1, MAPK1, MAP2K1, GRIP1, GRIN3B, GRIN2B, GAMT, NEXMIF, IL1RAPL1

Column: Table1.PDF-3-MARK1
Caption: our review, 88% of core genes fell within the 2–3 rating categories, while only **1**  Click here for additional data file
Genes (36): POMT1, NTF4, PAH, OCRL, PHF8, NSD1, PCDH19, OPHN1, OTX1, MET, NIPA1, NHS, MID1, NDP, NRXN2, MEF2C, NF1, POMGNT1, NLGN4X, POGZ, PHF6, NTF3, MEGF11, MBD5, NRXN1, MKKS, MECP2, MED12, PAFAH1B1, NIPBL, NPHP1, OTC, OXTR, NLGN3, NFIX, PITX1

Column: Table1.PDF-4-PRKCB
Caption: our review, 88% of core genes fell within the 2–3 rating categories, while only **1**  Click here for additional data file
Genes (37): SEZ6L2, PTEN, SLC22A9, RPGRIP1L, PTCHD1, SHANK3, RPE65, SLC25A12, SCN1A, TBR1, RAPGEF4, RBFOX1, RPS6KA3, ST8SIA2, PRSS12, SYN1, RIMS3, PRKX, SBF1, TBX1, SLC6A8, RAB39B, SLCO1C1, KMT5B, SATB2, SCN2A, PTPN11, SLC9A6, RNF135, SMC1A, SHANK2, SEMA5A, RELN, RAI1, RPL10, SGSH, SLC6A4

Column: Table1.PDF-5-TSC1
Caption: our review, 88% of core genes fell within the 2–3 rating categories, while only **1**  Click here for additional data file
Genes (12): TUBGCP5, UPF3B, YWHAE, UBE3A, TTN, TSC2, VIP, ZNF674, UPP2, TUBA1A, VPS13B, ZNF81

Column: Table1.PDF-6-Unnamed_0
Caption: our review, 88% of core genes fell within the 2–3 rating categories, while only **1**  Click here for additional data file
Genes (35): AUTS2, ACSL4, C4B, AGTR2, CACNA1C, BDNF, CEP290, AFF2, CACNA1F, CDH10, CDH9, CHRNA4, ARID1B, ATRX, ARX, CACNA1H, ASMT, ADNP, AVPR1A, AHI1, AP1S2, CHD7, CACNA1E, CADM1, BCL2, BTD, ALDH5A1, CHD8, CASK, BRAF, ADSL, ALDH7A1, ATP13A4, ARHGEF6, CDKL5

Column: Table1.PDF-7-CNTN4
Caption: our review, 88% of core genes fell within the 2–3 rating categories, while only **1**  Click here for additional data file
Genes (39): CNTNAP2, FTSJ1, GABRB3, DCX, GRIK2, EHMT1, FBXO33, GABRB1, FGFR2, FHIT, FOXP2, GAD1, GABRA5, FOXG1, GRIN2B, EIF4E, DHCR7, FOXP1, FMR1, GATM, DMD, GRIA3, FEZF2, FGD1, CREBBP, GABRG3, CYFIP1, DRD4, COMT, DMPK, EN2, DBH, DRD3, DISC1, GAMT, DNAH5, FEZF1, DYRK1A, GABRA4

Column: Table1.PDF-8-GRIP1
Caption: our review, 88% of core genes fell within the 2–3 rating categories, while only **1**  Click here for additional data file
Genes (38): MKKS, GSE1, MED12, MAPK3, MBD5, BLTP2, NDP, NEXMIF, MEF2C, MEGF11, KRAS, MACROD2, MET, KCNMA1, GRPR, LRFN5, HRAS, LAMP2, MAOA, KCND2, HOXA1, GUCY2D, LRP1, MECP2, HLA-DRB1, IMMP2L, IL1RAPL1, MID1, MAP2K1, ITGB3, L2HGDH, IGF2, KDM5C, IQSEC2, MARK1, MAPK1, GSTM1, L1CAM

Column: Table1.PDF-9-NFIX
Caption: our review, 88% of core genes fell within the 2–3 rating categories, while only **1**  Click here for additional data file
Genes (39): PAH, RNF135, NSD1, RELN, NTF4, RBFOX1, PQBP1, PAFAH1B1, POMGNT1, PTCHD1, PITX1, PTEN, NIPBL, PHF6, NRXN1, OTX1, OCRL, NRXN2, NTF3, OPHN1, RAPGEF4, PRKCB, PRSS12, NLGN4X, OTC, NPHP1, NIPA1, PTPN11, RIMS3, PHF8, POGZ, POMT1, NLGN3, NHS, RAI1, OXTR, PRKX, RAB39B, PCDH19

Column: Table1.PDF-10-RPGRIP1L
Caption: our review, 88% of core genes fell within the 2–3 rating categories, while only **1**  Click here for additional data file
Genes (37): ZNF674, UBE3A, RPL10, SMC1A, SGSH, UPP2, TUBA1A, UPF3B, ST8SIA2, SCN2A, TSC2, SLC9A6, SHANK3, SLC22A9, TBX1, SLC6A4, RPS6KA3, YWHAE, TTN, SCN1A, VIP, SEZ6L2, SLC25A12, VPS13B, SLC6A8, KMT5B, SBF1, SYN1, SHANK2, ZNF81, TBR1, SATB2, SLCO1C1, TUBGCP5, TSC1, TRIO, SEMA5A

Column: Table1.PDF-11-Aut_Gene
Caption: our review, 88% of core genes fell within the 2–3 rating categories, while only **1**  Click here for additional data file
Genes (38): AHI1, ATRX, BTD, AUTS2, CDKL5, AFF2, ASMT, ALDH7A1, CADM1, ACSL4, AVPR1A, ATP13A4, ADNP, ALDH5A1, C4B, CHD7, ARX, CACNA1C, CACNA1E, BDNF, AP1S2, ARID1B, CDH10, CHD8, CACNA1H, AGTR2, ARHGEF6, ADSL, BRAF, CEP290, CHRNA4, CASK, CACNA1F, CDH9, BCL2, CNTNAP2, CNTN4, CHRNB2

Column: Table1.PDF-12-CREBBP
Caption: our review, 88% of core genes fell within the 2–3 rating categories, while only **1**  Click here for additional data file
Genes (39): GABRB3, GABRG3, EN2, FEZF2, DBH, GAMT, FOXG1, EHMT1, FOXP2, DMPK, DNAH5, GRIP1, GATM, GRIN3B, DCX, FGFR2, GRIN2B, GAD1, FEZF1, FOXP1, DISC1, GRIK2, CYFIP1, FTSJ1, FMR1, FHIT, DMD, GABRA4, GABRA5, FBXO33, GRPR, DHCR7, DYRK1A, GRIA3, GABRB1, DRD3, FGD1, DRD4, EIF4E

Column: Table1.PDF-13-GSTM1
Caption: our review, 88% of core genes fell within the 2–3 rating categories, while only **1**  Click here for additional data file
Genes (38): MARK1, KRAS, MECP2, ITGB3, MAOA, NEXMIF, IL1RAPL1, LAMP2, HLA-DRB1, MACROD2, NDP, MAPK3, MAP2K1, NFIX, MID1, KCNMA1, MAPK1, HOXA1, NF1, IGF2, MKKS, LRP1, NHS, MED12, BLTP2, KDM5C, IMMP2L, HRAS, MET, IQSEC2, L2HGDH, KCND2, L1CAM, MEF2C, MBD5, MEGF11, LRFN5, GUCY2D

Column: Table1.PDF-14-NIPBL
Caption: our review, 88% of core genes fell within the 2–3 rating categories, while only **1**  Click here for additional data file
Genes (39): NPHP1, PHF6, RAPGEF4, RPL10, RIMS3, PRKCB, POMGNT1, PAFAH1B1, NLGN4X, RPGRIP1L, RAI1, NTF3, OPHN1, PTCHD1, POGZ, PTEN, OTX1, PRSS12, PHF8, RPE65, PITX1, NSD1, POMT1, OTC, OXTR, RBFOX1, PCDH19, RNF135, NLGN3, RAB39B, NTF4, PRKX, PQBP1, RELN, PTPN11, NRXN2, PAH, NRXN1, OCRL

Column: Table1.PDF-15-SATB2
Caption: our review, 88% of core genes fell within the 2–3 rating categories, while only **1**  Click here for additional data file
Genes (34): YWHAE, TSC2, ZNF81, SLC9A6, TTN, TBR1, TRIO, TBX1, UPF3B, SYN1, ZNF674, SLC6A8, UPP2, SLCO1C1, SEZ6L2, VPS13B, SCN1A, SGSH, VIP, TSC1, TUBA1A, SEMA5A, SMC1A, TUBGCP5, ST8SIA2, UBE3A, SHANK2, SCN2A, SLC22A9, KMT5B, SLC25A12, SHANK3, SLC6A4, SBF1
